Gene lists read by software from the paper's tables and supplementary files (Rummagene). Names were converted to human gene symbols, whatever the organism studied; row order is not kept.

Genes (10): CD14, F3, ITGB3, KDR, MCAM, PECAM1, PTPRC, SELE, SELL, SELP
Column: nutrients-11-01114.nxml--mAb

Paper: PMC6567223
